Paper: PMC9128184
Source: Rummagene, which extracts columns of genes from supplementary tables. Genes are given as human symbols even where the study used another organism, and not in the table's order.

Column: CAS-113-1830-s004.xlsx-Sheet1-Unnamed_1
Caption: patients at untreated time points detected 47 genetic alterations in 25 patients (50%) (Table **S1**)  Table S1  Click here for additional data file
Genes (18): AKT1 APC CCND1 CHEK2 EGFR ERBB2 FBXW7 FGFR1 FGFR3 GNAS IDH2 KRAS MAP2K1 NRAS PIK3CA PTEN RAF1 TP53
